Paper: PMC8079982
Gene lists read by software from the paper's tables and supplementary files (Rummagene). Names were converted to human gene symbols, whatever the organism studied; row order is not kept.

Column: fimmu-12-669819.nxml--Gene_name
Caption: top 10 most differentially expressed (5 up-regulated and 5 down-regulated) mRNAs/lncRNAs are shown in **Tables 3**  The top 5 differentially expressed mRNAsHBG1HBMHBA2MYL4HLA-DRAIFI44L
Genes (6): HBA2, HLA-DRA, MYL4, HBG1, HBM, IFI44L
